Paper: PMC12201948
Source: Rummagene, which extracts columns of genes from supplementary tables. Genes are given as human symbols even where the study used another organism, and not in the table's order.

Column: elife-103559.nxml--SDHA
Genes (48): CX3CL1 CD247 CD163 MTOR GUSB HLA-DRB1 CD47 CD40LG MELK SPIB CXCL8 IL10 MX1 IFIT3 ANGPT2 GZMH CD84 TGFB1 CTLA4 IFIH1 CD19 ITGB2 CXCL11 PECAM1 TNFSF9 PRF1 CEACAM3 HLA-DOB CD80 TPSAB1 CD244 ADM DLL4 KLRB1 ICOS CD48 C1QB NFKBIA CD69 STK11IP KLRD1 BTLA MSH2 TRAT1 GZMK CCR4 ZEB1 TBX21

Column: elife-103559.nxml--ITGAL
Genes (47): LYZ NKG7 UBB CPA3 C1QA KIR3DL1 VTCN1 GBP1 FCGR2B PIK3CA CCL4 CYBB PTPN11 FAS KIR2DL3 CD209 S100A9 RB1 IL4 CCND1 TLR3 POLR2A IL21R FASLG HLA-DMA IL7R MAGEC2 PNOC CD8A CXCR4 HLA-DQA1 CTSS IFITM2 CD70 SNAI1 PMS2 CMKLR1 CCL13 TNFRSF1A TNFSF4 CD274 CD3E TNFSF10 IL2RG CD44 PSMB10 PSMB9

Column: elife-103559.nxml--TNFSF13B
Genes (47): TNFRSF17 FGF13 PDCD1 CXCR3 HSD11B1 CCL22 CD68 CSF2RB CD40 BRCA1 NCR1 SELL ITGA1 NOS2 HLA-DQA2 TLR8 ARG1 TNFRSF1B CXCL5 IFIT2 PDGFA HLA-DOA TAP1 SIGLEC5 TNFRSF14 PTEN TNFRSF4 FOXP3 IL2RB CD86 CD6 GZMB CCL2 PIK3CD CD8B PRR5 CCL18 CD79A OAZ1 GZMA OAS2 LILRB2 MS4A4A CD38 MKI67 BIRC5 BCL2

Column: elife-103559.nxml--CTSW
Genes (47): TDO2 TFRC IL10RA IRF9 TCL1A TBC1D10B ITGAM CXCR6 CD79B IRF1 NBN IL1B RORC IFI35 CX3CR1 MYC KIR3DL2 CCR5 CSF2 RUNX3 CCL20 FCGR1A GZMM ENTPD1 CD2 FUT4 S100A12 CD4 CCL21 ITGAE RAD51 STAT4 CD3G LCK AXL PTGS2 MAGEA12 STAT3 TNFRSF18 CD27 TNF CD28 STAT1 CCR2 TNFRSF9 VCAM1 IFI27

Column: elife-103559.nxml--PTGER4
Genes (47): HLA-E TLR9 IFI6 SH2D1A AKT1 CSF1R CSF3R PDGFB HIF1A HLA-DRA MSH6 CD14 IFNG OAS1 CD276 PVR MS4A2 HERC6 CD1C CXCR2 FCGR3B BLM IL15 BLK HDC FCAR IFIT1 VEGFA LY9 IL17A CXCL9 CXCL10 CD3D TLR7 MLH1 CXCL12 EOMES FCRL2 HAVCR2 OAS3 TNFSF18 ZAP70 TIE1 NECTIN2 TIGIT ICOSLG MRC1

Column: elife-103559.nxml--GNLY
Genes (47): LAG3 BRCA2 CD74 CCL7 MAGEA1 CXCL13 IL12RB2 TWIST1 MLANA MS4A1 IRF4 NT5E IL18 PF4 EIF2AK2 KLRK1 CTAG1B BRIP1 ABCF1 TBP CXCL1 ISG15 HLA-DMB ITGAX G6PD CXCL2 IL2RA IL6 EGFR MAGEA4 IDO1 ICAM1 IFITM1 PDCD1LG2 FPR1 IL1A PTPRC CDKN2A ADORA2A MMP9 ATM HLA-DPA1 S100A8 SLAMF7 IL2 NCAM1 CCL5

Column: elife-103559-supp1.xlsx-Univariate_Cox_Hazards_Model-gene; elife-103559-supp1.xlsx-Multivariate_Cox_Hazard_model-gene
Genes (279): SDHA FAS CD80 STAT4 ITGA1 CXCL5 TNFRSF1B CD44 CD247 CD276 PRR5 GZMH TDO2 ADORA2A PTPRC CXCR3 PMS2 CD3G CTSS CCR5 PTPN11 ADM NCR1 TNFSF4 ICAM1 ANGPT2 KLRB1 CCND1 PTGS2 ISG15 C1QA CD19 FCGR3B HERC6 BCL2 IL2 ITGAX S100A12 CCR2 TCL1A CX3CR1 CXCR4 STK11IP FCGR2B IFIT1 TBP STAT1 IRF9 CXCR2 ABCF1 IL15 IRF4 MMP9 CXCL10 MELK ITGAM TNFRSF18 MSH2 PIK3CD IFIT2 KIR3DL1 TNFSF18 POLR2A HDC IL21R MTOR MLH1 UBB HIF1A IL17A EGFR TLR3 CX3CL1 CD14 CD84 SELL RAD51 KLRK1 LILRB2 C1QB IFI27 KIR2DL3 PF4 BRCA2 CCL7 MAGEA1 IFI6 CXCL1 TBC1D10B TFRC CTSW TRAT1 CCL20 HSD11B1 S100A8 PDCD1 TNFSF9 RB1 CD79B SLAMF7 CXCR6 CD274 PNOC CCL22 CMKLR1 CD8B PECAM1 OAS1 FUT4 FCGR1A ATM MKI67 TNFRSF17 LYZ CD3D MRC1 TNFRSF9 KIR3DL2 CDKN2A TIE1 PSMB9 BTLA KLRD1 FCRL2 CD8A BIRC5 CD28 ICOSLG ZEB1 CXCL8 AXL CSF3R IFIH1 CPA3 CXCL2 CSF2RB CD6 NT5E PDGFB TNFRSF1A G6PD BLM PSMB10 CSF1R CD163 ICOS CXCL9 MSH6 TNFRSF14 STAT3 IFI35 CD4 ITGAE IL12RB2 CSF2 NBN CEACAM3 PRF1 IL7R MAGEA12 BRIP1 PTGER4 GUSB CCL4 IL2RG IL6 IFITM1 GZMM RUNX3 OAS2 TGFB1 DLL4 VEGFA IL4 CD2 PDGFA CCR4 CD70 SIGLEC5 CD38 MLANA VTCN1 CD27 MAGEC2 OAZ1 CD79A TNFSF13B IRF1 PTEN BRCA1 BLK MYC NCAM1 RORC TIGIT SNAI1 CXCL12 CD48 CCL21 ZAP70 CTAG1B LY9 FASLG NECTIN2 CD69 CCL5 SH2D1A LAG3 IL18 CD40 PVR SPIB CD68 TPSAB1 IFITM2 CD86 MS4A1 TNFSF10 TLR9 TLR8 CXCL11 EIF2AK2 HAVCR2 CD209 TAP1 TLR7 CCL18 TNFRSF4 CD40LG IL1B CD74 IDO1 TWIST1 ITGB2 GBP1 NFKBIA ITGAL CTLA4 TBX21 CD47 GZMK GNLY CD244 GZMA NKG7 ENTPD1 MX1 FOXP3 PDCD1LG2 IFNG CD1C LCK OAS3 FPR1 FGF13 CXCL13 IL10 CD3E IL2RA S100A9 TNF IFIT3 PIK3CA IL2RB VCAM1 CYBB GZMB NOS2 MS4A4A CCL2 FCAR MAGEA4 AKT1 EOMES MS4A2 IL1A CCL13 ARG1 IL10RA

Column: elife-103559-supp2.xlsx-Supplementary_Table2_Fig_4A-Gene
Genes (54): ICOSLG OAS2 CXCL13 NKG7 CCR5 TIGIT CD6 CD3G CR2 IDO1 CD2 KLRD1 GZMA IFIT1 CD28 IFNG MS4A1 CD247 MX1 CCR2 CCL5 ICOS CD8A CD38 CD27 CD40 CXCL10 LAG3 PIK3CD HLA-E HLA-DRB1 TNFSF4 PSMB10 PRF1 GZMB PECAM1 KLRK1 STAT1 GZMK CD40LG HLA-DQA1 STAT4 TCL1A CD8B HLA-DRA PDCD1LG2 CXCL9 TNFSF18 CMKLR1 CD276 CXCR6 VEGFA TNFRSF9 CD274

Column: elife-103559-supp2.xlsx-Supplementary_Table3_Fig_5A-Gene
Genes (21): EOMES BTLA FOXP3 CD274 PTGER4 PDCD1LG2 GZMK CD244 TBX21 ENTPD1 CTLA4 IL7R CXCR6 IL4 HAVCR2 ITGAE CCR4 TIGIT IL2RB LAG3 PDCD1

Column: elife-103559-supp2.xlsx-Supplementary_Table4_Fig_5C-Gene
Genes (12): CXCL2 PECAM1 FCGR3B CXCL1 TGFB1 CXCR2 MMP9 CXCL12 VEGFA ANGPT2 CXCL5 CXCL8

Column: elife-103559-data1.xlsx-Source_Data-gene
Genes (289): KIR3DL1 NBN EIF2AK2 HIF1A ISG15 TNFRSF14 CD68 CD274 IRF9 NT5E MMP9 ITGAE IL2RA CCL2 BTLA PIK3CD ZAP70 CTSW TNFRSF1B CCL7 CD48 CD44 FAS MLANA CCL13 TBP GNLY CD8B RORC TGFB1 IFIT1 SELL BLM C1QA SLAMF7 LAG3 TIGIT HLA-E RAD51 CXCL2 HLA-DMA GZMK PSMB10 CD247 CD163 CD47 TFRC IL2 PMS2 PRR5 PTGER4 CTAG1B CXCL8 IFIH1 ATM HLA-DMB BRCA2 VEGFA OAS2 PRF1 GZMA LCK ADORA2A AKT1 PNOC CYBB CD4 CCL5 RB1 OAS1 NKG7 KIR2DL3 GZMM IL2RG CD14 FCGR3B CD3G CD2 CD40 DLL4 IL10RA FASLG MLH1 ZEB1 IFIT2 CD244 CCND1 FUT4 ITGB2 CSF3R MAGEA1 CX3CR1 MYC CD6 IL18 CCR5 SDHA CD209 CD70 ITGAM HLA-DQA2 IFIT3 CPA3 MTOR ARG1 IL21R CXCL11 CXCL9 CD86 ANGPT2 STAT1 CD19 TNFRSF4 VTCN1 PSMB9 GZMH MS4A4A PECAM1 OAZ1 HSD11B1 FCAR AXL CCL20 HDC MX1 PIK3CA HLA-DPA1 GUSB MSH2 MELK ENTPD1 KLRB1 GBP1 CD74 FGF13 TBC1D10B KLRD1 PF4 HERC6 GZMB TIE1 CD38 CXCL12 TNFSF13B CCL21 TLR8 CSF2 IL17A MSH6 TCL1A LYZ OAS3 IL6 HLA-DOA CXCR2 CD3E PDCD1LG2 ICOSLG MKI67 PVR ABCF1 ADM CCR4 CXCL10 CD1C CCR2 IFI6 CSF2RB IL10 STAT4 CD276 CX3CL1 TPSAB1 TNFRSF1A CXCR3 SIGLEC5 CD8A FCGR2B CD28 MAGEA12 IL1B SNAI1 CD40LG PDCD1 MS4A2 EOMES MAGEC2 CXCL1 IL2RB KIR3DL2 TLR9 FPR1 FCRL2 TNFRSF17 HLA-DRB1 TNFRSF18 NFKBIA CD80 IFITM2 IL1A TAP1 PDGFA S100A8 CD84 IFNG CXCL5 HLA-DRA CEACAM3 CXCR4 IL4 TWIST1 LY9 TNFSF10 NCR1 S100A12 BCL2 TBX21 IL12RB2 IFI27 NOS2 EGFR CDKN2A NECTIN2 KLRK1 SH2D1A C1QB ICOS CD79A TNFRSF9 IDO1 PTEN STAT3 ICAM1 MAGEA4 TNF HAVCR2 IRF4 BRCA1 TNFSF4 CCL18 STK11IP IL7R HLA-DQA1 HLA-DOB CCL4 S100A9 PTGS2 VCAM1 IL15 SPIB BIRC5 CXCL13 CD79B CD27 POLR2A CD69 TDO2 CD3D FOXP3 G6PD MRC1 BLK CSF1R CTSS PTPN11 PDGFB TRAT1 MS4A1 NCAM1 IRF1 UBB BRIP1 TNFSF18 LILRB2 RUNX3 IFITM1 TNFSF9 ITGA1 CCL22 FCGR1A TLR3 CMKLR1 CTLA4 ITGAL PTPRC CXCR6 ITGAX IFI35 TLR7
